Paper: PMC10839990
Source: Rummagene, which extracts columns of genes from supplementary tables. Genes are given as human symbols even where the study used another organism, and not in the table's order.

Column: mmc1.xlsx-Sheet1-Gene
Genes (26): ALKBH5, FTO, YTHDF3, METTL16, HNRNPC, YTHDF2, YTHDF1, METTL14, IGF2BP1, YTHDC1, RBM15B, IGFBP1, YTHDC2, HNRNPA2B1, LRPPRC, ZC3H13, VIRMA, RBMX, METTL3, FMR1, ELAVL1, CBLL1, WTAP, IGFBP2, RBM15, IGFBP3

Column: mmc2.xlsx-Sheet1-Unnamed_1
Genes (13): FTO, IGF2BP1, ALKBH5, VIRMA, YTHDF2, YTHDC1, ZCCHC4, METTL3, RBMX, YTHDF1, METTL16, YTHDF3, METTL14

Column: mmc2.xlsx-Sheet1-Unnamed_5
Genes (212): KLF4, NUFIP2, MAP4K3, SLC45A4, ASB2, CREBBP, IGFBP5, ADAM19, PRR5, E2F5, BCLAF1, FOXO1, TUBB3, PACC1, TINCR, KMT2A, BRD8, SRSF6, CD9, NRF1, LRPAP1, PTPN12, TIMP1, U2AF2, BCL2, ZNF268, MDM4, HIPK1, DLL3, SFRP1, IGF2, POU3F2, FSCN1, ARF4, SOCS2, NUDT21, UBE2B, SP2, MTF2, MEX3C, RARA, DUSP2, ACTB, TRIM9, WDR5, THSD4, TAF7, CYP19A1, CTNNB1, MERTK, SCIN, MEPCE, SNRPB, SRSF2, CDKN1B, SP1, ATP6V0A1, TRIM65, SMARCC2, TP53I11, PRR5L, ROBO1, ARHGAP5, KPNA6, STK16, FSHR, TRIM28, TMED10, SPI1, NANOG, PTEN, MGMT, CTSB, FOXL2, FOXM1, HSPA1A, SMAD4, NFYA, MAP3K3, PDLIM7, CPSF6, FAS, KLF9, NOTCH4, CEBPB, EPHA3, HSPB1, SNRPC, RYR1, SRPK1, CEBPA, SUDS3, CENPK, GABPA, ADARB1, CARD6, TENM1, MDM2, PALM2AKAP2, NBN, NASP, SOX21, TFAM, PIGM, FOXO3, HOXB4, LMAN2, CSTF2T, AMH, SRSF3, FOSB, SOCS1, MARCKSL1, HIPK3, ADAR, RNF25, VEGFA, SUMO2, HSPD1, SALL2, PSMD7, EEF1G, FASN, HES1, COL18A1, TSC22D4, NOTCH2, CDKN2A, BAX, PHLPP2, DLL1, MYC, MGME1, MTHFR, DNMT3A, RELA, SOX2, STUB1, HSP90AA1, DNAJB11, IFITM1, H4C15, UBE2V2, NFYB, DYRK1A, NDUFA6, TBPL1, SMNDC1, MAT2A, MAPKAPK2, CDCP1, IKBKB, ANLN, CDKN1A, ERVW-1, AFF4, IGF1R, RBM17, SERPINE2, HDAC2, ELF1, CLU, CEBPZ, BRCA2, LONRF1, LARP7, APOBEC3A, POLR2B, FAT3, DNAJA3, ZNF638, EIF2AK2, RBM3, VPS37B, BRD4, CSTF1, MYB, ZRANB2, EGFR, LGR6, ISYNA1, SP4, NCBP1, COL4A5, NOTCH3, CITED2, OLIG2, ZFX, GFAP, TK1, UBE2J2, PPP4R3A, BAG3, DGAT2, PPARA, ATP6V1A, JAG2, PXDN, G6PC1, STAMBP, TBC1D23, ZNF142, E2F8, GPBP1, AGO2, NOTCH1, FOXK1, IFNB1, DGCR8, ANAPC1, ALG11, MAPK8
